Gene lists read by software from the paper's tables and supplementary files (Rummagene). Names were converted to human gene symbols, whatever the organism studied; row order is not kept.

Genes (7): EGF, HGF, GAPDH, VEGFA, IL6, IL10, IL1B
Column: 1672-9145-2025-57-4-604.nxml--Gene; 292Tab1.docx-0-Gene

Paper: PMC12040747
